Gene lists read by software from the paper's tables and supplementary files (Rummagene). Names were converted to human gene symbols, whatever the organism studied; row order is not kept.

Genes (135): ABCA6, ABCB7, ABRAXAS2, ACER2, ALK, ARGFX, ARHGAP4, ARSB, ATP1A4, B4GALNT4, BASP1, CDKN2A, CECR2, CHD4, CLSTN2, CNGA2, CNOT8, COL22A1, COQ7, CPNE6, CSF1R, CT45A9, CTNNAL1, DCP1B, DNAH3, DNAH5, DNAJC14, DPYSL3, DRP2, DSP, DUSP1, EGFR, EMC1, ERI3, ERVV-1, FAM13C, FAM47C, FHIP1A, FMO4, FSD1, GAREM1, GOLGA6L1, GOLGA6L2, GPR37, GRK7, HCN1, INHBA, ISLR, ISX, KCNT2, KIAA1217, KRAS, KRT6C, KRTAP10-1, KRTAP29-1, LBP, LRRCC1, MAGEB6, MAP2, METTL13, MOGAT2, MRPL27, MUC17, MUC2, MUC4, MXRA5, MYH2, N4BP1, N4BP2, NAA11, NR6A1, NRXN1, NUTM2G, OR1D2, OR4K1, OR56B1, OR6V1, OR8H3, OTOL1, OTUD4, PCDH19, PCDHB7, PCDHGA2, PER3, PLCB1, POTEI, PPP1R3A, PTPRD, RIPOR2, RTL3, SERPINA1, SETD2, SHROOM3, SLC46A3, SLCO1A2, SP140L, SPHKAP, SPTA1, SSTR1, STARD6, SULT1A2, TAS2R3, TBC1D25, TFE3, TJP2, TMEM132B, TMTC1, TRAPPC3L, TRIM39, TRO, TRPM6, TRPV6, TTN, TYRP1, UBR5, USH2A, USP29, UTP25, VPS53, WSCD2, XPO1, ZFHX3, ZFHX4, ZNF208, ZNF214, ZNF251, ZNF260, ZNF479, ZNF503, ZNF729, ZNF804A, ZNF831, ZSCAN12, ZXDA, ZXDB
Column: jitc-2020-002312supp002.xlsx-WES_maf-Hugo_Symbol; jitc-2020-002312supp002.xlsx-WES_maf-SYMBOL

Genes (111): ABCA6, ABCB7, ABRAXAS2, ACER2, ALK, ARGFX, ARHGAP4, ARSB, ATP1A4, CCT8L2, CDKN2A, CECR2, CHD4, CNGA2, CNOT8, COQ7, CPNE6, CSF1R, CTNNAL1, DNAH3, DNAH5, DNAJC14, DSP, DUSP1, EGFR, EMC1, ERI3, ERVV-1, FAM47C, FAT3, FHIP1A, FMNL3, FSD1, GAREM1, GOLGA6L1, GRK7, HCN1, HEPH, IL21R, INHBA, ISLR, ISX, IVL, KCNT2, KRAS, KRT6C, LBP, MAP2, MGAM, MOGAT2, MRPL27, MUC17, MUC2, MUC4, MXRA5, MYH2, MYOM2, N4BP1, NR6A1, OR1D2, OR4K1, OR8H3, OTP, OTUD4, PCDH19, PCDHB7, PCDHGA2, PER3, PLCB1, PPP1R3A, PSG5, PTPRD, RIPOR2, RTL3, SERPINA1, SETD2, SHROOM3, SLCO1A2, SP140L, SPHKAP, SPTA1, SSC5D, SSTR1, STARD6, SULT1A2, TAS2R3, TBC1D25, TFE3, TMEM132B, TMTC1, TRO, TRPV6, TTN, UBR5, USH2A, USP29, UTP25, VPS53, XPO1, ZFHX4, ZNF208, ZNF214, ZNF260, ZNF479, ZNF503, ZNF729, ZNF804A, ZNF831, ZSCAN12, ZXDA, ZXDB
Column: jitc-2020-002312supp002.xlsx-HLA-GeneName

Paper: PMC8025811
